Paper: PMC10577171 (part 2 of 2)
Source: Rummagene, which extracts columns of genes from supplementary tables. Genes are given as human symbols even where the study used another organism, and not in the table's order.

Column: Table_1.xlsx-Supp_Table_7-Unnamed_1
Caption: significant for nine markers (S-3YLSD, C-7KGRE, C-6ZIYI, C-6FQFW, C-7CYVD, S-3EJUZ, C-5XHWW, C-3EZUM, C-3KFRW) ( **Supplementary Table 1**)  Click here for additional data file
Genes (769): PTCH1, ERICH1, CREM, BANK1, PARK7, MAP2K4, HPSE2, APP, ALDH1A2, TANK, IGF2BP3, MSRA, PDE4D, NIBAN1, PRKD1, AGPAT4, POMT2, ARHGEF28, TUT4, EXD1, GREB1, GCOM1, SPECC1, REEP1, TARS3, FGF14, MOB4, ADGRV1, FBXO42, PCDH9, ZCCHC7, GRK5, TPP2, ELAVL4, ASS1, ADARB1, PCCA, TMEM179, DGKG, PLAGL1, DST, DYSF, TOM1L2, FCRLB, TAFA4, C6orf118, CEMIP2, ARSJ, NSD1, MATN2, CASR, HECW1, KSR2, ZNF420, GABRA2, EFNA5, PPFIA2, NPR3, NELL1, DNAH12, SETDB1, GRIA4, AVEN, EYS, TXLNA, ARID2, PDSS2, ADCY2, CA10, ACSF3, SPATA3, STPG2, MYO9A, SGCZ, MOV10L1, L3MBTL3, TNRC18, CHD7, STX8, ADAMTSL3, SUGCT, SDHC, UQCC1, KCNQ3, MAPT, ENDOD1, MACROD2, C1D, BCAS3, RAB5A, DCC, ATP2A2, SLC7A11, STEAP4, GABRA4, EPHA6, D2HGDH, VPS26A, SNX29, MCF2L2, XRCC1, TM2D3, CACNA2D4, ST3GAL2, ABCB1, SKAP2, CHST11, MACF1, EPB41L3, PDZD8, TBC1D19, ASH2L, RASGEF1B, ARAP2, HCFC2, DNAH8, PKHD1, CPNE4, DNAJC1, PCTP, IRAG1, SLC14A1, SLC35A5, POLR2M, CLASP1, ZIC1, BTRC, PITPNC1, SLC35F3, LONP2, NDUFA12, AFAP1L2, NKAIN3, ADPRM, THRB, LARGE1, LPP, CACNB4, TBC1D12, EML4, ZNF385B, WWP1, RAD51AP2, CLDN18, TUBB3, ANKRD7, FBXL20, GLDC, ECE1, ESR1, CCNK, THSD7B, QTMAN, RELN, ORMDL1, SNCAIP, CTNNA2, KIAA0825, PKIB, KCNE4, ASPN, HSD17B4, HMCN1, TMEM117, OSBPL6, CCDC197, LAMA1, PTK2, MRPS31, LRFN5, CDK18, CCDC180, PTPRM, A4GALT, SPATS1, PPP1R16B, NF2, LAMA3, STAG1, FIRRM, SCLT1, MITF, PELI2, SLC22A15, CCDC158, COMMD10, CACNA1C, SYN3, NRXN2, URI1, WWOX, CACNA1B, CCNB2, NAALADL2, CLSTN2, HECW2, STK3, TBXAS1, ZXDC, ZNF432, VWC2L, THSD7A, KRABD5, CLDN4, SYT14, AP3B1, FRAS1, UTRN, RTCA, ATP6V1C2, MUC19, AKAP13, WDFY1, MYL3, GPC5, SLC24A3, SLC4A10, EP300, PLCXD2, PLEKHA6, MICU3, SLC25A29, ZNF365, GPD2, STAU2, WDR72, UQCC5, TPK1, PEX5L, RBFOX1, TENM3, FAM222B, ARHGEF4, VPS41, MYO3B, ARHGAP15, ROBO2, ANO3, NWD1, ATRNL1, NXPH1, KCTD16, MMP11, MCC, EPHA4, DDX10, BOD1L1, USP48, ATXN7L1, SART3, PPFIBP1, GGTA1, SEM1, PAK5, AEBP1, IQSEC1, FAHD2A, SHANK1, HMGA2, MED12L, CNTNAP2, PDZD2, SGMS1, PAQR5, SLX4IP, TANC2, CTNND2, ATP5IF1, SLC12A8, EPHA3, CNTNAP5, DNMBP, NPAS3, EBF1, PDE11A, RPTOR, PDS5A, BICRAL, BRCA1, HSPE1-MOB4, MGAT4C, RFX3, PRKG1, TCF20, IFI16, OPCML, STK32B, C14orf132, AQP6, ETV6, SLK, ACVR2A, TMEM74, NOL4, HMGB1, PRKN, DCDC2, CTTNBP2, SPTAN1, SCN9A, IGF2, P2RY12, HSD17B12, KIAA1328, ZNF512, BCAR3, ATG7, LIN28A, LUZP2, DIP2C, RPS6KA2, WDR27, ACSL1, HPCAL1, CRY1, ZNF407, ULK2, ATP13A5, UMODL1, FLG, DLG2, WDR64, TOX, DPYSL5, STIM1, PARP15, ADK, MDGA2, UNC5C, SLC25A15, RIT2, CDK12, ASAP1, MYO5A, MYO1D, TRIO, NUP205, RUFY3, ACOT7, RARS2, LTBP1, RBMS1, MAGI3, PLD1, PRCP, UBE4B, CENPP, PRKDC, CST11, TUSC3, NUP214, TIAM1, NRXN1, LDLRAD4, TBC1D32, SENP1, RNF220, ARL15, IDO2, PTGIS, VWA2, CADM1, CCDC91, LMX1A, METTL15, ERGIC1, ASTN2, ARHGEF12, PEG3, MTOR, SLC2A9, AHI1, LARS2, HM13, RALGPS1, FRMD3, RANBP10, IGF1R, DGCR8, ZNF585A, ROR1, SORCS2, NFIA, FNDC3B, TAFA1, NGEF, TOX4, GFRA1, FHIT, MAP2K5, FRMD6, SGCE, CACNA1D, FGF12, METTL25, TMEM220, AFF3, GNAL, PTPRT, GNG2, IDO1, FRMD4B, FMN1, SCNN1G, ANKS1B, RBMS3, SLC43A1, SEPTIN3, ALK, TRIM2, PAH, PRDM5, EPHA1, ETV1, SLC6A18, RGPD2, ENTREP2, TSHZ3, ZNF800, KAT6B, ZIM2, PHF3, NEIL3, ZFYVE26, CSGALNACT1, PELI1, ZPBP, DBF4, GALNT1, PRKACB, LRCH1, TCF4, PHF14, UBR3, DPP6, CPVL, KCNIP1, DMRT1, UBE2D2, AK7, EEPD1, SHISA6, ST6GALNAC3, OVCH1, LRBA, MYO5C, NTRK2, DYM, ADGRL3, FUT8, ST6GALNAC5, EPHB1, MAP2, LHX4, CSMD1, PRKCA, SYNE3, SSTR5, PEX14, SIPA1L1, PLXNA4, GPC6, NLGN1, CCDC85C, SH3PXD2B, PAPPA, GRIK2, NREP, MS4A6A, TMED10, INPP5F, ZNF20, ZPLD1, EIF5A2, ADAMTS3, LMBRD1, TTN, USH1C, CALHM5, CLMB, ROR2, COQ8B, TTC27, CARD8, LGR4, CSRNP3, NHEJ1, LRTM2, KIAA1958, MAP4K3, ADGRB3, HDAC4, RABGAP1L, TIAM2, CDYL, MAP3K13, PRKCZ, PIGS, DSCAM, GRM8, GNAO1, SEC63, OLA1, EEF1A1, SPG7, CCDC102B, CNTN6, LATS1, SIRT1, HTT, ITGB3, CACNB2, UGP2, PEBP1, BRD4, BRINP3, NXPH2, RSPO4, SIM1, ZNF423, OCA2, CTNNA3, RERG, PHACTR1, CNPY2, SSX2IP, DAP, GPR158, MPRIP, RTTN, DIAPH3, CPS1, NAV3, SRPK2, CEACAM1, TEX26, ARL6IP5, GABPB2, URGCP, SIPA1L2, TTLL5, BAZ2B, TRHDE, NAA25, ARHGAP26, CFAP95, CNBD1, TGIF1, TAOK3, CDK7, TCF7L2, SV2C, RASAL2, CORO7, IL33, ARID1B, NEGR1, EHBP1, CADPS, ZNF507, DNAH1, UBR1, OSBPL9, AUTS2, SET, TPRG1, RUFY2, ABL2, SPIN1, ELF2, UST, TOR1AIP1, TPCN1, POU6F2, NRG3, PSD3, SH3YL1, LPAR1, CDH11, FNIP1, HAO1, AFF1, GABRG3, MED13L, NCOA3, FOXK1, SRGAP3, COL28A1, MARCHF1, CA5A, EXOC2, ASCC3, TRANK1, GADL1, ARK2C, ANKFY1, NEK7, COL25A1, TMEM41A, DENND6A, DSC2, ATP9A, ENOX1, SLC23A3, CDC123, DENND3, SEC11A, TMEM273, CCDC171, GRID1, CEP83, CACNA2D1, KAZN, MAML2, FAM204A, P3H2, MOB1B, KLHL1, UNC5D, SESTD1, ZNF148, GLS, JAZF1, DPP10, TENM4, PIEZO2, SLIT3, MACROD1, SELL, CADM2, TSC1, XPR1, ZNF114, CCDC148, LRMDA, CNIH3, DLC1, RBM6, CDIN1, GALNTL6, SKP1, CNTN5, RPN1, ITK, OXNAD1, ARHGAP10, MAGI1, IFT80, PAPSS2, DENND2B, SLC30A9, VAV2, ATF6, SNTB1, CDCA2, SPINK5, CD84, KCNMA1, ADSS2, LMO7, CNTN1, RGS6, ITGB3BP, KDM3A, AGO3, MCHR2, LRP1B, GALNT18, TASP1, CSMD3, LMNTD1, TENT5A, TBCA, TRIP12, PITPNB, TNFSF12, XPNPEP3, PCGF5, SYNE1, NOL10, PRIM2, GBA3, DEFB110, CNTN4, INS-IGF2, SYT1, MARCHF3, FANCL, SLC4A5, DLGAP1, SV2B, ABCA1, TMEM64, HEATR3, ZNF19, PIP5K1B, PLCB4, RAP1GDS1, GPLD1, SLC25A12, FAF1, ZNF254, TTLL7, ZNF841, TET1, RTN3, HORMAD2, GAA, GOLM1, TNRC6C, TRAPPC3L, AGBL2, CDH13, ZNF461, SPOPL, IMMP2L, NRF1, BORCS5, OPN3, CDKAL1, PARP4, FDXR, CHST9, GCNT1, MYBPC1, PLEKHA5, PPP6R2, ENTREP1, RBX1, ATP8B3, AP3B2, TNFSF12-TNFSF13, PCNT, RBFOX2, CREB5, SLC23A2, LGR5, ERO1B, KCNQ1, NCALD, MAGI2, TNS3, GABRB3, DMXL1, FAT3, IP6K3, MS4A3, SLC14A2, NR2E1, BIRC6, HAL, TMEM41B, SH3RF1, GALNT17, RASSF3, FILIP1L, RBFOX3, THEMIS2, ITGA8, SNTG1, RUNX1T1, NEDD4L, GAS2, KYNU, USH2A, RASGRP1, KCNH5, PTPRN2, CMSS1

Column: Table_1.xlsx-Supp_Table_7-Unnamed_3
Caption: significant for nine markers (S-3YLSD, C-7KGRE, C-6ZIYI, C-6FQFW, C-7CYVD, S-3EJUZ, C-5XHWW, C-3EZUM, C-3KFRW) ( **Supplementary Table 1**)  Click here for additional data file
Genes (777): ASS1, ADAMTSL3, XPR1, CMSS1, STPG2, IGF2, NAA25, PITPNB, TTC27, NAV3, ZNF841, OSBPL6, TRIM2, ZXDC, ADARB1, VWC2L, ZNF512, LGR5, HAL, LRP1B, ZNF385B, FNDC3B, WDR72, NAALADL2, BOD1L1, PCGF5, QTMAN, HSD17B4, LMBRD1, COMMD10, ZNF114, BORCS5, PAPSS2, LTBP1, PEX14, RTTN, THSD7A, PEBP1, SCN9A, TAOK3, MICAL2, ZNF507, CEACAM1, MS4A3, LHX4, FHIT, CEMIP2, GABRA2, SH3RF1, PTPRN2, LRFN5, PPP6R2, IP6K3, ROBO2, UNC5C, ECE1, NLGN1, VAV2, ASH2L, LMX1A, ITK, ADSS2, TMEM179, PCDH9, NCOA3, SLC4A5, UBR1, MICU3, PARP15, KDM3A, FRMD4B, MED13L, GPC5, RNF220, PAQR5, PDE11A, AP3B1, PELI2, CHN2, MOV10L1, SPOPL, MYO9A, HDAC4, TASP1, TEX26, CSMD3, DIP2C, RBMS3, NREP, SRGAP3, SLC7A11, FAT3, SYT14, EIF5A2, AKAP13, DSCAM, BRD4, TXLNA, SNTG1, STAG1, DEFB110, LRBA, RTN3, FANCL, SLC24A3, PPFIBP1, ROR1, MAP2, PPFIA2, RTCA, POMT2, ZNF585A, BRCA1, NF2, SLIT3, EP300, TANK, GPD2, ZNF20, PTGIS, PLEKHA6, MDGA2, GGTA1, CFAP95, TCF4, TBXAS1, CNTN5, SORCS2, PAK5, ADPRM, NRF1, TMEM273, CACNB4, GNAO1, FRAS1, PIEZO2, DSC2, SLC6A18, POLR2M, IRAG1, GBA3, MAPT, LONP2, TENM3, SLC23A3, APP, ACVR2A, NRG3, EXOC2, WDR27, BTRC, ADGRV1, NOL10, NTRK2, EXD1, SLC12A8, PRDM5, TTN, TRIP12, ARL15, PARP4, GABPB2, PCNT, ATP6V1C2, CADPS, EPHB1, KCNE4, TOX, EFNA5, LARGE1, AQP6, MED12L, ZCCHC7, DNAH1, TRAPPC3L, KCNH5, ARID1B, TIAM1, CHST11, CDH13, SEC11A, CA5A, RUFY3, GRM8, TMEM41A, GNG2, C1D, AFF3, ZNF800, CCDC158, SLC23A2, USH2A, BRINP3, CHD7, ANKS1B, PLCXD2, DDX10, CACNA2D4, TBC1D32, TM2D3, MACROD1, CSRNP3, TIAM2, CCNB2, KIAA1958, PAPPA, VPS41, ENDOD1, WDR64, MACROD2, NWD1, DNMBP, LRCH1, BHLHE40, LMNTD1, CDK12, NFIA, PHACTR1, LIN28A, RIT2, CD84, SYNE1, PAH, P2RY12, ARSJ, UQCC1, LAMA1, RASAL2, CSGALNACT1, ZNF670, DNAH8, ADCY2, ESR1, SNCAIP, XPNPEP3, PLD1, OCA2, ARHGAP15, MS4A6A, GFRA1, MCF2L2, ST6GALNAC3, DGCR8, DCC, CDK7, ATG7, THSD7B, TUT4, FUT8, MMP11, IDO2, OPN3, ATP9A, SSX2IP, EEPD1, IFT80, SPINK5, TOR1AIP1, EPHA4, AEBP1, JAZF1, DLGAP1, CENPP, SLC2A9, NPR3, GREB1, MAML2, CACNA1B, SHANK1, MCHR2, SYNE3, RGS6, ITGA8, CADM1, CNTN6, ST3GAL2, CNIH3, FRMD3, ARK2C, SESTD1, EPHA3, NIBAN1, UBE2D2, DPP10, CORO7, RSPO4, ARHGEF28, ATXN7L1, FAHD2A, MUC19, CCDC85C, NCALD, OPCML, PLAGL1, GOLM1, POU6F2, RASGRP1, ZPLD1, GADL1, MYO5A, IGF1R, KCNMA1, EBF1, KAZN, ETV6, PKIB, MAGI2, RBFOX2, CDH11, SIRT1, PRKDC, INPP5F, C14orf132, ACOT7, ZNF461, REEP1, WWP1, TUSC3, TOM1L2, SIPA1L2, CDYL, CLMB, PCTP, ITGB3BP, BANK1, HTT, BICRAL, SRPK2, CHST9, AK7, FCRLB, OVCH1, TTLL7, PRKCZ, UBR3, MOB4, LGR4, CDC123, MYBPC1, AGBL2, RABGAP1L, ULK2, HPSE2, LARS2, NSD1, PRKD1, SPATA3, TMEM117, KIAA1328, ZNF432, MRPS31, TBC1D19, PHF3, LATS1, ASAP1, UTRN, FAF1, NRXN1, PSD3, SDHC, ABCA1, CNTN4, GRK5, DGKG, CASTOR2, DAP, ALDH1A2, ANKFY1, SLC25A29, CNTNAP5, SLC35A5, DIAPH3, PDE4D, FRMD6, PKHD1, NDUFA12, GRIA4, MCC, MAP3K13, MYO5C, CLDN18, NUP214, C6orf118, RANBP10, LRMDA, UST, TRIO, ZIM2, RALGPS1, SLC14A2, UQCC5, ELAVL4, METTL15, PEG3, ATRNL1, GAS2, SELL, FDXR, LRTM2, FLG, INS-IGF2, CTNND2, PRKCA, ASCC3, PIP5K1B, SLC25A12, PELI1, ITGB3, DENND6A, CSMD1, CREM, NEIL3, NXPH2, CPNE4, GRID1, USH1C, RFX3, FAM204A, ABCB1, NR2E1, NOL4, SART3, IL33, RAP1GDS1, TSHZ3, SPATS1, GPLD1, FAM222B, SLC14A1, BAZ2B, SH3PXD2B, CTNNA3, FBXO42, TGIF1, ZNF148, GNAL, METTL25, NGEF, SEC63, CPVL, CRY1, VWA2, CASR, CST11, TCF7L2, PARK7, CNPY2, L3MBTL3, MGAT4C, ADGRB3, TENM4, TNRC6C, WDFY1, SLC4A10, ETV1, KIAA0825, CNTNAP2, ZNF407, TPK1, SNTB1, CLDN4, GRIK2, SPG7, FNIP1, GABRG3, TBC1D12, DNAJC1, SCLT1, FMN1, SENP1, LMO7, PLXNA4, CCDC91, MAP2K5, KSR2, KYNU, IDO1, AGPAT4, ERO1B, RBX1, PPP1R16B, STK3, A4GALT, TET1, ST6GALNAC5, SIM1, CA10, ACSF3, ANKRD7, MAP2K4, LHX1, RASSF3, NEGR1, MITF, TBCA, SPECC1, UMODL1, EPHA6, TMEM41B, ELF2, MACF1, SNX29, ERICH1, RAB5A, PRKG1, PDS5A, GABRA4, DPYSL5, SYT1, ARHGEF4, SEPTIN3, DLG2, BCAS3, MARCHF3, USP48, ROR2, SCNN1G, NRXN2, AFF1, PIGS, ADK, CTTNBP2, NKAIN3, TRANK1, CCNK, TOX4, MAGI1, PTPRM, LAMA3, CLSTN2, SKAP2, MAP4K3, CALHM5, GCOM1, TPRG1, ARL6IP5, CLASP1, PRIM2, RGPD2, ERGIC1, IGF2BP3, NHEJ1, CADM2, AGO3, CDIN1, STK32B, CCDC180, KCNIP1, CDKAL1, EHBP1, KRABD5, SV2B, RELN, TTLL5, TPCN1, SLC35F3, HECW2, GALNT1, KLHL23, DLC1, ARHGAP26, BCAR3, NELL1, TCF20, FBXL20, ATF6, ADAMTS3, DMXL1, PRCP, ENTREP2, FGF12, OXNAD1, ARAP2, SET, GLDC, ATP5IF1, NXPH1, TRHDE, DST, AFAP1L2, HPCAL1, MTOR, URGCP, LPP, ATP8B3, KCTD16, STAU2, RERG, GPR158, VPS26A, TNRC18, IFI16, SLK, AVEN, COQ8B, GCNT1, PDZD8, HMCN1, TMEM64, ZNF423, EPB41L3, P3H2, CCDC148, EML4, PTPRT, UGP2, LUZP2, SYN3, TARS3, DMRT1, HCFC2, SLC22A15, ENOX1, NPAS3, AUTS2, SGCZ, DENND3, TENT5A, RARS2, STEAP4, RBMS1, RASGEF1B, DYSF, SIPA1L1, CNTN1, FGF14, ASTN2, PTK2, PITPNC1, MATN2, ENTREP1, SLC43A1, SPTAN1, ORMDL1, HEATR3, CACNA1D, CACNA1C, MSRA, CARD8, STX8, PLCB4, MYO1D, ATP13A5, ZPBP, CCDC171, SLC25A15, RPS6KA2, MYL3, SGMS1, PRKN, CPS1, HM13, SKP1, SH3YL1, PCCA, UNC5D, AGBL1, NEDD4L, PDZD2, HMGB1, RBFOX3, COL25A1, ARID2, CEP83, MPRIP, MYO3B, HMGA2, IQSEC1, SLX4IP, MARCHF1, WWOX, MAGI3, ZNF254, AP3B2, SUGCT, SSTR5, TMED10, THEMIS2, PEX5L, FOXK1, CDCA2, KLHL1, KAT6B, THRB, GAA, ADGRL3, HORMAD2, URI1, RPTOR, CTNNA2, TNS3, SHISA6, GLS, TNFSF12-TNFSF13, ACSL1, OSBPL9, GPC6, KCNQ1, XRCC1, HSD17B12, NUP205, MOB1B, CACNA2D1, RBM6, CACNB2, TAFA1, FIRRM, DNAH12, ZNF19, SLC30A9, EYS, DPP6, DENND2B, ASPN, EEF1A1, UBE4B, RUNX1T1, HECW1, D2HGDH, ANO3, HSPE1-MOB4, ARHGAP10, CREB5, ABL2, ZNF365, SV2C, CNBD1, SGCE, GALNT17, TMEM220, ATP2A2, ZIC1, TSC1, SYNRG, TANC2, NEK7, HAO1, PRKACB, BIRC6, DCDC2, DBF4, STIM1, SETDB1, FILIP1L, OLA1, DYM, TMEM74, GABRB3, CDK18, AHI1, RPN1, COL28A1, RBFOX1, ALK, RUFY2, LDLRAD4, CCDC197, CCDC102B, GALNT18, TAFA4, LPAR1, ZFYVE26, ARHGEF12, SPIN1, PTCH1, TBCE, TPP2, EPHA1, RAD51AP2, ZNF420, IMMP2L, TNFSF12, GALNTL6, PLEKHA5, PDSS2, KCNQ3, PHF14

Column: Table_1.xlsx-Supp_Table_7-Unnamed_4
Caption: significant for nine markers (S-3YLSD, C-7KGRE, C-6ZIYI, C-6FQFW, C-7CYVD, S-3EJUZ, C-5XHWW, C-3EZUM, C-3KFRW) ( **Supplementary Table 1**)  Click here for additional data file
Genes (779): PARK7, GCNT1, VAV2, CADPS, LRTM2, NIBAN1, ZNF423, NEIL3, MICU3, INS-IGF2, ENOX1, EPB41L3, CNPY2, DMRT1, AFF3, SEC11A, TNFSF12-TNFSF13, RBFOX2, IGF2, FANCL, PCTP, BTRC, MAP3K13, KSR2, DNAH1, TUBB3, ALDH1A2, EYS, CDYL, PELI2, FUT8, RERG, SELL, VPS41, EPHA6, WWP1, PPFIA2, IFT80, GNG2, GRIA4, MATN2, MAP2, TBXAS1, EEF1A1, THRB, TOX, BCAR3, DSC2, COQ8B, CALHM5, ANKFY1, ST6GALNAC3, TOX4, ROR1, PRKCZ, ABL2, STK3, TRANK1, UST, PRIM2, ADAMTSL3, CORO7, TBC1D32, ECE1, ESR1, ANO3, SPATA3, SCN9A, ACSF3, ARAP2, SPG7, SIM1, RABGAP1L, BRINP3, HECW2, CA10, LPP, QTMAN, DENND3, HSD17B4, TM2D3, CFAP95, ASTN2, TSC1, XPNPEP3, SLC24A3, GABPB2, EPHA4, NEK7, HSD17B12, PTPRN2, C6orf118, RELN, ADK, SLC4A5, DIAPH3, CLDN4, UQCC1, AKAP13, NAALADL2, MED12L, BRCA1, NTRK2, WDFY1, RUNX1T1, DENND2B, ASH2L, SRPK2, SLC43A1, NLGN1, MYO5C, TEX26, TPRG1, USP48, HPCAL1, NDUFA12, AP3B1, TASP1, LAMA3, SLC2A9, TMED10, NR2E1, TPCN1, EXD1, EPHA3, SET, PDE11A, STIM1, CPNE4, GALNT1, GREB1, TPP2, DPYSL5, GABRB3, COL28A1, FAT3, ASPN, POU6F2, ABCB1, MCC, SLC35A5, THEMIS2, CEP83, CDK18, ZNF254, SNCAIP, PLCXD2, FRMD6, AGPAT4, GALNT18, SLC14A1, ZNF800, PLEKHA5, BAZ2B, TNS3, RAB5A, PRDM5, MARCHF1, TOM1L2, EPHA1, METTL15, RBX1, CRY1, URI1, ANKRD7, CD84, SCLT1, P2RY12, RTCA, NAV3, AVEN, GAS2, FRAS1, EPHB1, NRXN1, NKAIN3, RNF220, PCNT, SDHC, HPSE2, DDX10, STAU2, HAL, EFNA5, SV2C, PPFIBP1, ENDOD1, FNIP1, LRP1B, DGKG, NFIA, TRAPPC3L, UQCC5, ARHGAP15, NEDD4L, SENP1, ITGA8, LRBA, TNRC6C, SNTG1, ADGRV1, SLX4IP, ANKS1B, SLC25A29, GCOM1, D2HGDH, NAA25, PIP5K1B, CPS1, PDZD2, SIPA1L1, UTRN, MED13L, KYNU, FLG, MYO3B, FILIP1L, TRIO, RPS6KA2, DPP6, TUSC3, DBF4, USH1C, RASSF3, KCNH5, ENTREP2, AFF1, FRMD3, CEACAM1, RASGEF1B, CLASP1, PRCP, BIRC6, SPIN1, MAML2, CDH11, WDR72, SLC25A12, IMMP2L, ARHGEF4, MTOR, XPR1, SH3PXD2B, ARK2C, POMT2, STPG2, MYO9A, MYO1D, TTLL5, ROR2, PCCA, GABRG3, NRG3, SLC35F3, CMSS1, KIAA0825, BRD4, RGPD2, UBE4B, RPTOR, KAT6B, TOR1AIP1, SLK, TXLNA, ZNF114, CCDC85C, REEP1, ULK2, CASR, FCRLB, P3H2, MSRA, PHF14, ZNF841, TCF4, CACNB4, SSX2IP, PHACTR1, ZNF20, MAGI1, CNTN6, LRMDA, GRIK2, ITGB3, APP, DPP10, CPVL, NOL4, OLA1, RALGPS1, CCNB2, ZNF420, STAG1, LMX1A, TRIP12, MYBPC1, ARHGEF28, ZNF461, KDM3A, ADPRM, WDR27, CNTN1, TARS3, PARP4, ALK, CEMIP2, FAM204A, LARGE1, ARL6IP5, SLC25A15, OPCML, HDAC4, SEPTIN3, GFRA1, RGS6, DYSF, KCNE4, GNAL, ZNF407, SYN3, CTNND2, DGCR8, TTN, LMBRD1, ZXDC, HSPE1-MOB4, AGBL1, RFX3, CTNNA3, ERICH1, GABRA4, DNAJC1, NEGR1, URGCP, L3MBTL3, MPRIP, CNIH3, NXPH1, SPTAN1, PLCB4, DLC1, GALNTL6, PLXNA4, SH3YL1, GABRA2, MACF1, MCF2L2, CDCA2, CSMD3, ATP6V1C2, LARS2, ACOT7, GOLM1, CACNA1B, LMO7, SYT1, MCHR2, DLGAP1, LGR4, ENTREP1, TRHDE, ZNF365, ZIM2, PPP1R16B, CNTNAP5, ROBO2, SLC7A11, TENM3, WDR64, FGF14, PAPSS2, IFI16, RBMS3, OXNAD1, OSBPL6, GRID1, TMEM117, ZNF432, NSD1, RARS2, AQP6, ORMDL1, SLC23A2, CDIN1, PTK2, NF2, GALNT17, OSBPL9, UBE2D2, ZIC1, HEATR3, EEPD1, EP300, SSTR5, SIRT1, IL33, ASCC3, PRKDC, GLDC, PAK5, LHX4, TPK1, ATG7, ADCY2, CADM1, SLC14A2, ARID2, MRPS31, AK7, A4GALT, GADL1, SNX29, OPN3, NHEJ1, GPC6, KCTD16, TMEM179, RSPO4, GBA3, SYNE3, SPATS1, NOL10, ZNF507, CCDC197, ARSJ, PRKG1, SGCE, MITF, KCNQ1, ARID1B, CARD8, CACNA2D4, TENT5A, KCNQ3, SPINK5, TCF20, TGIF1, ATP8B3, ZNF670, ZNF512, DAP, ST3GAL2, CNTN5, C14orf132, MOB4, BOD1L1, GGTA1, FRMD4B, PIEZO2, ZPLD1, ERO1B, SLC4A10, GPLD1, BORCS5, GNAO1, PLAGL1, KCNIP1, CNBD1, CDK12, ASAP1, SETDB1, C1D, CNTNAP2, SLC6A18, PARP15, ADGRB3, SKAP2, TAFA1, PIGS, AGBL2, CCDC171, IGF2BP3, BICRAL, TBCE, NUP214, CTNNA2, PLD1, INPP5F, TNRC18, PPP6R2, MARCHF3, CHST9, ADSS2, GPC5, ARL15, NPR3, TIAM1, KIAA1328, PTCH1, FAF1, TIAM2, HMGA2, TENM4, UBR1, TBC1D19, HORMAD2, ADGRL3, FMN1, DLG2, SCNN1G, TMEM41A, CNTN4, LDLRAD4, RASGRP1, CSMD1, HTT, TUT4, UBR3, SRGAP3, LTBP1, LIN28A, STEAP4, ADARB1, UGP2, HMGB1, RAP1GDS1, CCNK, TMEM74, RTN3, IDO2, GPR158, VPS26A, JAZF1, LRFN5, RANBP10, ZNF585A, CHN2, WWOX, HMCN1, CDKAL1, SUGCT, ELAVL4, SPECC1, DST, ERGIC1, MAP2K5, PDZD8, TANC2, CHD7, SGCZ, CDK7, KAZN, DCDC2, MYL3, TMEM41B, MAGI2, AFAP1L2, NCOA3, KIAA1958, SLC30A9, POLR2M, CENPP, MAPT, ELF2, ATRNL1, SYNRG, HAO1, TBCA, DEFB110, CSGALNACT1, DYM, ZFYVE26, CACNB2, ARHGAP26, TMEM64, PTGIS, STX8, ZNF385B, TSHZ3, PSD3, IQSEC1, CCDC102B, ACVR2A, LPAR1, PKIB, ATXN7L1, SPOPL, METTL25, ITK, HM13, ZPBP, PDE4D, CTTNBP2, ABCA1, DNAH8, ADAMTS3, TAFA4, ATP13A5, COL25A1, MYO5A, SLC22A15, COMMD10, NRXN2, PAPPA, PDSS2, ASS1, NWD1, CADM2, EHBP1, MAP2K4, DNMBP, LRCH1, TNFSF12, NREP, LUZP2, DIP2C, UNC5C, PRKD1, CACNA1D, PTPRT, LATS1, SH3RF1, TAOK3, LAMA1, MOB1B, ATF6, SLC23A3, NCALD, MOV10L1, BCAS3, CDH13, MAP4K3, PCGF5, ST6GALNAC5, PEBP1, NGEF, AUTS2, BHLHE40, LHX1, CST11, IRAG1, GRM8, CDC123, RBMS1, MUC19, USH2A, ZCCHC7, XRCC1, SORCS2, ARHGEF12, SNTB1, LGR5, RBFOX1, RTTN, ATP9A, TBC1D12, NPAS3, ARHGAP10, LONP2, ZNF19, OCA2, RASAL2, PEX5L, GLS, ETV1, MAGI3, KLHL1, ZNF148, EBF1, SYNE1, MACROD1, MDGA2, CLMB, KRABD5, TANK, PITPNB, AGO3, VWC2L, FBXO42, ATP2A2, PHF3, HECW1, MACROD2, SKP1, SIPA1L2, PDS5A, RBM6, DNAH12, NXPH2, NELL1, CLSTN2, PELI1, PRKCA, RIT2, TCF7L2, AHI1, CSRNP3, CCDC91, HCFC2, VWA2, SV2B, DENND6A, PTPRM, CCDC180, CACNA1C, UMODL1, MMP11, NUP205, CCDC148, PITPNC1, PEX14, FIRRM, CASTOR2, PKHD1, GRK5, KCNMA1, FDXR, FGF12, SYT14, SHISA6, RUFY2, PAQR5, IGF1R, CA5A, RPN1, KLHL23, AP3B2, CHST11, MICAL2, FBXL20, DMXL1, TMEM220, CACNA2D1, FAM222B, FAHD2A, MS4A3, TTC27, CREM, THSD7A, IDO1, EML4, MS4A6A, ITGB3BP, CLDN18, TET1, PEG3, NRF1, SART3, FNDC3B, RUFY3, STK32B, FHIT, SLC12A8, OVCH1, TTLL7, PRKACB, CCDC158, GAA, SLIT3, LMNTD1, SESTD1, IP6K3, CREB5, MGAT4C, PRKN, ETV6, ACSL1, PCDH9, FOXK1, DSCAM, SGMS1, PRAG1, BANK1, SEC63, PAH, PLEKHA6, RAD51AP2, GPD2, EIF5A2, SHANK1, THSD7B, UNC5D, DCC, ATP5IF1, TMEM273, EXOC2, TRIM2, RBFOX3, AEBP1
